Source: Rummagene, which extracts columns of genes from supplementary tables. Genes are given as human symbols even where the study used another organism, and not in the table's order.

Genes (12): BMPR2, CLASP2, FANCL, FBXO7, FGFR2, KANSL1, NIPBL, NUP50, OPTN, PPP4R1, TPST1, TUBGCP3
Column: 12951_2024_2295_MOESM2_ESM.xlsx-GO_CC-overlapGeneList

Genes (14): BMPR2, CLASP2, FBXO7, FGFR2, FOXO3, KANSL1, LPAR3, NIPBL, OPTN, PPP4R1, PRDM2, PRDM5, TPST1, TUBGCP3
Column: 12951_2024_2295_MOESM2_ESM.xlsx-GO_MF-overlapGeneList

Genes (13): BMPR2, CHD9, CLASP2, FANCL, FGFR2, FOXO3, LPAR3, NIPBL, NUP50, OPTN, RHOBTB3, TIMMDC1, TPST1
Column: 12951_2024_2295_MOESM2_ESM.xlsx-Reactome-overlapGeneList

Paper: PMC10799427
